Paper: PMC11187897
Gene lists read by software from the paper's tables and supplementary files (Rummagene). Names were converted to human gene symbols, whatever the organism studied; row order is not kept.

Column: ADVS-11-2402509.nxml-Table_1-Protein_name; ADVS-11-2402509-s001.pdf-2-Protein
Genes (18): AHCY, DNAJA1, LAMB2, ADK, CLTC, SPON2, PXDN, LAMB1, FLNA, LARS1, NRP1, CD151, ABI3BP, MYH9, FLNC, RTN4, FERMT3, RAN

Column: ADVS-11-2402509.nxml-Table_2-Antibody
Genes (5): FERMT3, LAMB1, PXDN, CD81, DNAJA1

Column: ADVS-11-2402509-s002.xlsx-proteinGroups-Gene_names
Genes (641): IKBKE, RAB11A, NOP56, C8B, EIF4A2, SIGLEC16, PYCR1, C1S, UBA3, DKK1, B4GALT4, RBM7, LRGUK, SLC44A4, OR9G1, PSME2, VPS37C, TUBB, UTY, FABP5, MET, MDK, PSMD3, C3, STAT1, ARRDC1, PSMA4, CFD, PSMD11, GSTO1, SMC4, ANOS1, HSD17B10, DST, ARPC1A, TMF1, SIPA1, DPYS, RPL35, ACTN4, SEC63, CORO1A, CLUH, STMN1, SCARB1, PAPSS1, SNRNP200, ANXA5, TSG101, MCM7, SNRPA1, DNAJB5, LAMA3, COL12A1, CTSL, RPL22, HBB, GPM6A, MAN2A1, G3BP1, B4GALT1, TMEM94, HDGFL2, RPS21, MMP2, BNC2, MPST, CD81, TF, TARDBP, TGFBI, VTCN1, NPM1, FLNA, TGFB1, GNPNAT1, ACSL1, HNRNPAB, SAA1, ZNF280D, EIF3H, RPS14, MASP2, EIF2B4, CTSD, ACADM, ETF1, S100A6, ERH, ANXA4, CLSTN1, GTF2I, LRBA, PTPRQ, PACSIN3, PSMA7, LTBP3, RPL6, RELN, RGN, AEBP2, DDX17, HBA2, MMP14, RPSA, HYOU1, RPS6, ATP5F1B, CDO1, ILF2, HADH, ACTL6A, SEPTIN8, MON2, SRSF9, TAX1BP1, CCT5, GFUS, PRPS1, NACA, MYH10, COPB2, PDE4C, PPP3CA, RAB1B, HNRNPA1, RPL35A, SNRPD1, CST6, GPC4, CCN2, PFKL, RPS24, TPI1, SAR1B, GSTZ1, FBP1, CREB5, BHMT, PSMA3, APOE, RAPGEF6, LANCL1, OAZ2, ATL3, HMGB2, FBN2, RAB10, RPL27A, KPNA4, CTNND1, BOC, POU2F2, TK2, ESR1, SEC23A, MIF, FTL, PPP1CC, RPL24, RBBP7, POLR1C, C4A, TUBAL3, FAU, PCNA, SMC2, SNRPN, GNAS, SEC31A, TRIM17, HLA-A, PPP1R7, CDK5RAP3, EPPK1, KATNAL2, RUVBL1, DCTN1, C10orf90, PHGDH, PGK1, BLVRB, SRSF6, ADIRF, RPL32, SERF2, ST13, XRN1, MME, PXDN, MPZL1, RPS12, COPA, PSMD1, IPO4, TOP1, GPR119, G6PD, FJX1, CFB, TBX18, NUCLEOLIN, MELTF, CSTF3, IGF2, PDIA3, DEAF1, STRN3, RPL13, LIMA1, UPP1, FBXO25, CDH1, RPL30, SRSF2, RPS3A, RPL10, MYOM3, CD2AP, MDH2, SWAP70, SATB1, STMN2, DPYSL3, HSPB1, ROCK1, HNRNPD, TSPAN1, CERKL, HNRNPM, HNRNPC, PCBP2, RPL14, PCK2, COL10A1, RPL11, ANG, ITGB4, CHORDC1, STK39, PRKCG, SMC3, PLOD2, CAST, ADSL, ANXA2, ITGA2, TUFM, NPTX1, OR1Q1, PLAT, CALB2, RPL9, HSPD1, TSPAN6, ALDH16A1, COL2A1, EXOC3, PTTG1IP, NMT1, TOP2B, LOXHD1, PROCR, NCSTN, HNRNPA3, BUB3, MASP1, VGF, TUBA1B, NCAM2, PILRB, COL1A1, CTNNB1, MGAT5, HP, TUBB4B, PPP1CB, NCAPH, DERA, LIPG, IGL, AGRN, TTN, VWF, ZNF860, CPM, STUB1, PLCZ1, LONRF1, CYFIP1, RPL23A, COL7A1, CAD, ACO1, RPS5, RMI1, LAMA4, FAM120C, RPL5, S100A10, ARPC3, PTGR1, GNG12, HPX, ADAM9, GSTP1, MST1, EZR, NOTCH3, AKR1C8, CRISPLD1, DMGDH, YWHAQ, RPS15A, TSPAN4, EHBP1L1, PAM, DOCK7, PSMC3, RPGRIP1, RYR2, CHMP4A, SNRPD3, RBMX, NAP1L4, TNC, PLSCR3, DNMT1, MAP4, APP, CSNK2A1, RPS20, CYP39A1, LHX4, CD99, RPL28, ATP6AP2, MVB12A, RPS11, ABI3BP, ATP1A1, INS, ILK, LAMB3, PCDHGB3, ICAM1, MYL6, RNPEP, LIMS1, VPS25, MTHFD1, MDH1, STC2, PKM, SH3GL1, ABCE1, HMGB1, SFPQ, LSR, DNAH8, XPO5, FEN1, PRDX5, PRDX4, VEGFC, FSD1L, TAGLN2, PFN1, RPL36, PIGR, RPL23, COL5A1, GOLGA3, COL1A2, SOD1, DIAPH1, FBLN1, SLC1A5, SEMA3F, ESCO1, LARS1, COPRS, GM2A, PLAUR, YWHAB, FBL, RTN4, ATP1B1, MYO6, NCAPG, LMNA, NT5E, THOC1, FUBP1, COPS2, TIMP1, AP1S1, PER1, PDGFA, SORD, KLHL42, TRIM4, APOC1, RAD50, KIF23, DCTN2, RPS13, VCF1, PSMD5, IGFBP3, PSMD10, CUL4A, PLOD3, RPS10, SPATA31H1, RACGAP1, HFM1, PPIB, EXT2, SSB, SDF4, CST3, COL6A1, RPL22L1, CSNK2A2, ZC3HAV1, GMPPB, EIF4G1, CD44, PRSS3, GFM1, CLTA, TNXB, PPA1, RASSF7, WDR1, GCN1, KLK3, APMAP, EIF4E, SETD3, IQGAP1, CPD, GEM, FARSB, RTRAF, PGAM1, PSTPIP1, VPS37B, LRRC69, CPNE1, CALCOCO2, GPX3, MIX23, NAP1L1, FBXL12, SYNCRIP, CDK5, FGFRL1, IL13RA2, TUBB8, OTUB1, MCM4, SULT1C2, WNT5B, RPL18, USP14, DCXR, TUBB6, PLA2G3, LAMA2, SCAMP3, RPS7, LYPLA1, ADAMTS10, IFITM3, RPL26, TEKT5, ATIC, RCC1, PACSIN2, UGP2, SPEF2, FIBCD1, SLC25A3, COPZ1, ITGB6, H3-3B, BLMH, TMEM232, RALY, U2AF2, MAP3K6, CERS4, CWF19L2, ITGA6, CAPZB, SEPTIN9, COMT, PPIA, RPL12, BRCA2, BAG6, FBLN2, LTBP4, RPL27, SARNP, RAB6B, TXN, XPNPEP1, TPR, RPLP1, RPL8, DLK2, APRT, FCGBP, TBCA, VASP, ACAD9, FECH, DPEP2, SRP9, NES, RAPGEF1, NCAPD2, PARP14, RPS2, BMPER, CD82, SLC39A14, AP3D1, ATP1B3, RPS25, SRP72, ACTBL2, LDHA, MVP, SLC3A2, TOR1B, FLOT1, QARS1, HNRNPUL1, CECR2, RPL17, MYOF, ANP32E, FOLH1, RPL18A, DPP9, RHOC, MAN1A1, YARS1, MFAP5, PPT1, CASP4, SMCHD1, RPS4X, LUC7L3, GRIPAP1, USP25, HLA-B, SRP14, MRPS5, JUP, ANTXR1, DSP, MCM6, RCC2, MAD1L1, EHD1, GRAMD4, SLC29A1, TSNARE1, GAPDH, CD151, KCNJ13, CTBP2, C1QTNF6, BCHE, ELAPOR1, SNRPA, UBR5, HLA-C, RPL7, EXOC3L4, LOXL2, ITM2B, EIF5A, ANXA6, RAB2A, STK3, NPM3, EVC2, IDH1, CDC37, KIF5B, SNRPE, PTGFRN, MYBBP1A, CD55, COL6A3, CS, PRKCSH, DEK, DLST, DDX21, B4GALT5, CTSC, TIMP3, LAMB1, SDC4, GART, KPNA2, DNTTIP2, SMPDL3B, CRIM1, CTSF, EIF3K, LTBP1, SET, PSME3, S100A12, ITIH4, HSD17B4, ZW10, GALK1, ETFA, COPS8, HSPA5, CD63, SLC23A1, APOA2, THY1, UGDH, BSG, CTSH, JCHAIN, PSMD8, CCAR1, RALB, EXT1
